Paper: PMC6440524
Gene lists read by software from the paper's tables and supplementary files (Rummagene). Names were converted to human gene symbols, whatever the organism studied; row order is not kept.

Column: fimmu-10-00527.nxml--Gene
Caption: pairs derived from each of the five jointly enriched canonical metabolic pathways (described above; **Table 4**)  Transcript-metabolite pairs most strongly associated with TB progression from each significantly enriched KEGG pathwayNPC2WARSSLC9A3ACER3LAP3
Genes (5): ACER3, LAP3, NPC2, SLC9A3, WARS1

Column: Table_1.XLSX-T_S3_Synergy_pairs-Table_S3_t-t_t-m_and_m-m_pairs_that_showed_significant_complementarity_in_discriminating_progressor_and_control_samples
Caption: Metabolomic Workbench (69) (www.metabolomicsworkbench.org, ID: PR000666). Metabolomic profiles for RhCMV/TB samples are attached as **Table S6**  Metabolite levels in the RhCMV/TB RM study 28 days post M.tb challenge  Click here for additional data file
Genes (1544): AACS, AAGAB, AAMDC, AANAT, AARS2, ABCA1, ABCB4, ABCC5, ABHD6, ABL1, ABLIM1, ABLIM2, ACACB, ACAP2, ACBD4, ACOD1, ACOT8, ACP6, ACSL3, ACSM1, ACSS1, ACTR1B, ACTR3B, ACVRL1, ADAM23, ADAM28, ADAM9, ADAMTS13, ADAMTS17, ADAMTS4, ADAMTS6, ADAP2, ADGRD1, ADGRG5, ADIRF, ADM, AEBP1, AFF1, AFF2, AGO4, AGPAT2, AGPAT3, AHDC1, AIFM3, AIM2, AK5, AKAP8, AKR1A1, AKR1C2, ALDH1A1, ALMS1, AMER1, AMIGO2, AMOT, AMZ1, ANKAR, ANKHD1, ANKMY1, ANKRD13A, ANKRD22, ANKRD27, ANKRD50, ANKS3, ANKS6, ANLN, ANP32A, ANXA3, AP1S2, AP2S1, AP3B1, AP3S1, APBB1, APCDD1, APH1A, APOBEC3A, APOL1, APOL2, APOL4, APOL6, AQP9, ARF4, ARHGAP26, ARHGAP33, ARHGAP39, ARHGEF10, ARHGEF18, ARHGEF5, ARIH2, ARL10, ARL11, ARL4D, ARMCX2, ARPC2, ARPC3, ARPC5, ARRB2, ARSB, ASAH1, ASAP1, ASCL2, ASIC3, ASNS, ASPH, ASPHD2, ASXL1, ATF6, ATF7IP2, ATG16L1, ATP10A, ATP1A1, ATP1B3, ATP6AP2, ATP8B2, ATP9B, ATXN7L1, AUP1, AXIN1, B4GALT5, BAIAP2L2, BAIAP3, BASP1, BATF2, BAZ1B, BCKDK, BCL10, BCL11A, BCL2A1, BCL9, BCL9L, BCOR, BICRA, BLCAP, BLOC1S1, BLOC1S2, BMS1, BNIP2, BNIP3, BORCS5, BPHL, BRF2, BROX, BRPF3, BSN, BTBD2, BTNL8, BTRC, C1QA, C1QB, C1QC, C1QTNF3, C1orf115, C1orf35, C2, C21orf58, C22orf15, C2CD3, C2orf42, C3orf38, C5, C5orf63, C9orf72, CA11, CA5B, CABYR, CACNA1A, CACNA1F, CACNA1I, CACNA2D2, CACNB4, CACTIN, CALHM6, CALML4, CALML6, CAMSAP1, CANX, CARD10, CARMIL2, CASP1, CASP2, CASP5, CASP6, CAST, CATSPER1, CATSPERB, CBLB, CBR1, CCAR2, CCDC120, CCDC42, CCDC85C, CCDC92, CCNB3, CCNDBP1, CCNL1, CCR1, CCRL2, CD164, CD180, CD1D, CD27, CD276, CD300E, CD300LB, CD36, CD44, CD5, CD53, CD6, CD72, CD84, CD8B, CDC25B, CDC42, CDC42BPG, CDC42EP4, CDHR3, CDHR5, CDK4, CDK5, CDK5R1, CEACAM1, CELF6, CEMIP, CENPC, CENPP, CEP164, CEP170B, CEP250, CEP41, CEP72, CERK, CFAP20, CFAP263, CFAP58, CFP, CGAS, CHCHD4, CHCHD6, CHKA, CHMP1B, CHMP6, CHN2, CHRAC1, CHST6, CHST8, CHTF18, CIAO2A, CILP, CIMAP1B, CISD2, CIT, CITED2, CKM, CLCF1, CLCN2, CLCN5, CLDN15, CLEC1B, CLEC2B, CLEC3B, CLEC4D, CLEC7A, CLIC5, CLMN, CLN8, CLTA, CLTC, CMPK2, CMTM2, CMTM3, CMTM8, CNBP, CNFN, CNKSR2, CNNM2, CNNM4, CNOT12, CNOT9, CNP, CNPY4, CNST, CNTLN, COA6, COG1, COL18A1, COPE, COPS7B, COQ10B, COQ2, CORO2B, COX10, COX15, COX5A, CPEB4, CPQ, CPSF2, CRACR2B, CRB3, CREG1, CREM, CRIP2, CRK, CRY2, CS, CST3, CSTPP1, CTC1, CTPS1, CTRL, CTSA, CTSC, CTSL, CTSO, CTSS, CTTNBP2NL, CUBN, CUEDC2, CUL4B, CUL9, CUZD1, CXCL16, CXCR5, CYB561, CYB561A3, CYB5D1, CYB5R1, CYB5R4, CYBB, CYFIP2, CYP1B1, CYP51A1, CYRIB, CYSLTR1, CYSTM1, D2HGDH, DBP, DCAF1, DCAF5, DCP1B, DCTN4, DCUN1D3, DDX55, DDX56, DDX6, DDX60, DDX60L, DEDD, DEGS1, DENND2C, DENND3, DEPDC5, DEPDC7, DEPP1, DERL2, DESI1, DFFB, DGLUCY, DHODH, DHRS3, DHRS7B, DHX58, DIP2B, DIS3L2, DISC1, DLG4, DLL3, DMC1, DMPK, DMXL2, DNAH1, DNAH6, DNAI2, DNAJB1, DNAJB7, DNAJC11, DNAJC14, DNAJC24, DNAL1, DOCK3, DPH3, DPH7, DPYSL2, DRAM1, DRAP1, DRC5, DROSHA, DSC1, DSE, DTX3L, DTX4, DUOX1, DUS3L, DUSP1, DUSP15, DUSP3, DUSP6, DYNLT1, DYRK2, DYSF, DZIP1L, DZIP3, EAPP, ECE1, ECHDC3, EDC4, EDN1, EEF1AKMT3, EEF2, EEF2KMT, EEIG1, EFHD2, EFNA1, EFNA3, EFNB2, EGLN1, EHBP1, EID2B, EIF1, EIF4E3, EIF4H, ELK1, ELL3, ELOVL3, EMC3, EMC7, ENO2, ENO3, ENTPD1, ENY2, EPB41, EPHA1, EPHA4, EPHB1, EPHB6, EPHX2, EPN2, EPS8L2, EPSTI1, EPX, ERCC3, ERI1, ERP44, ETF1, ETFDH, ETV6, EXD2, EXOC6, EXOSC4, F11R, F13A1, F8, FAAP100, FAHD2A, FAM110B, FAM114A1, FAM13A, FAM153A, FAM161B, FAM227B, FAM241B, FAM50B, FANCC, FAP, FBLN2, FBLN5, FBLN7, FBXL16, FBXL5, FBXO27, FBXO40, FBXO6, FCER1G, FCGR1A, FCGR2B, FCHO1, FCMR, FCN1, FCSK, FGD4, FGD6, FGF13, FGFR2, FGGY, FILIP1L, FLNB, FLOT2, FLRT1, FLT3, FLVCR2, FMR1, FOLR3, FOS, FOSL2, FOXD2, FOXI1, FOXK2, FOXP1, FOXQ1, FRMD3, FRMPD3, FSCN2, FTL, FTSJ1, FUCA2, FUT8, FXYD6, FZD2, FZD4, FZD5, GABARAP, GABARAPL2, GADD45B, GALC, GALM, GALNS, GAPDHS, GARRE1, GAS6, GAS7, GBGT1, GBP1, GBP2, GBP3, GBP5, GBP6, GCA, GCNT4, GCSAM, GDI2, GIMAP2, GIMAP4, GIMAP5, GINM1, GIPC1, GJB6, GK, GLB1, GLRX, GLS2, GLUL, GMEB2, GMPR2, GNA13, GNAI3, GNB5, GNGT2, GNPDA1, GOLGA7B, GON4L, GORASP2, GOT1, GPA33, GPBAR1, GPER1, GPN2, GPR152, GPR153, GPR155, GPR174, GPR27, GPR65, GPSM1, GRB2, GRIK3, GRIN3A, GRINA, GRM2, GSE1, GSTO1, GTF2B, GTF2IRD2B, GTPBP1, GTPBP3, H3-3A, H3-3B, HACD3, HARBI1, HAUS5, HAVCR2, HBEGF, HEATR3, HEATR6, HELLS, HERC1, HERC2, HEXB, HGF, HHIPL1, HHLA2, HIC2, HIP1R, HLX, HMG20A, HMGXB3, HNF1A, HNRNPA0, HPCAL4, HPX, HS2ST1, HS3ST3B1, HSD17B11, HSF2, HSP90AB1, HSPA12B, HTR3A, HTRA1, HTRA3, HVCN1, ICOS, ICOSLG, ID3, IDH1, IDI1, IER2, IFFO2, IFI30, IFIT2, IFITM1, IGFBP2, IGFBP7, IGSF22, IGSF6, IGSF8, IL13RA1, IL15, IL17RA, IL17RC, IL18R1, IL18RAP, IL1R2, IL1RN, IL31RA, IL4I1, IL6, IL7, IMMP2L, IMP3, INAVA, IPO5, IPPK, IQCC, IQSEC3, IRAK3, ISM1, ITFG1, ITFG2, ITGA6, ITGAM, ITGAX, ITGB7, ITM2B, ITPR3, ITPRIP, JADE2, JAM2, JOSD2, JUNB, KAT6B, KATNBL1, KCNA6, KCNE1, KCNE3, KCNG1, KCNH7, KCNJ11, KCNJ14, KCNJ2, KCNMB1, KCNQ4, KCTD7, KDELR2, KDM1B, KGD4, KIAA0930, KIF13A, KIN, KLF12, KLHL25, KLHL26, KLHL42, KMT2A, KPTN, KRABD3, KREMEN1, KRTCAP3, KY, KYAT1, KYNU, LAMA2, LAMC3, LAMP3, LAP3, LARGE2, LARS1, LARS2, LBH, LCN10, LCP2, LDHA, LDLRAP1, LDOC1, LEAP2, LEF1, LEPR, LEPROT, LGALS9, LHFPL2, LIG1, LIMA1, LIMD1, LIPA, LIPE, LIPM, LMNB2, LOXL3, LPAR2, LPAR5, LPCAT4, LPIN1, LRP6, LRRC25, LRRC32, LRRC45, LRRC59, LRRFIP2, LSM10, LSM6, LTK, LYPD3, LYPLA1, LYRM1, LYSMD2, LYZ, LZTS3, MAD2L1BP, MAMSTR, MANBAL, MANEAL, MAP1LC3B2, MAP2, MAP3K10, MAP3K11, MAP3K4, MAP3K9, MAPK8IP1, MAPK8IP3, MAPKAPK2, MAPKBP1, MAPRE1, MARCKSL1, MARCO, MARVELD1, MAST2, MAST4, MATN1, MBD2, MCF2L2, MCM5, MCOLN2, MCOLN3, MCPH1, MED24, MEGF8, METRN, METRNL, MFSD1, MFSD11, MGA, MGAT1, MKLN1, MKRN2, MLX, MME, MMGT1, MMP11, MMP14, MMRN2, MNDA, MOB3C, MOV10L1, MPC2, MPEG1, MPRIP, MR1, MROH1, MS4A14, MS4A6A, MSANTD2, MSI2, MSR1, MSRA, MT2A, MTA3, MTCH2, MTHFD2, MTUS1, MTUS2, MTX1, MVP, MYBPC3, MYCBP, MYL12B, MYOF, N4BP1, N4BP2L1, NAB2, NABP1, NADK, NAF1, NAGK, NAMPT, NANS, NAP1L4, NARF, NARS2, NAT1, NAT10, NCF2, NCK2, NCKIPSD, NCOA5, NDST1, NDUFA9, NDUFB1, NDUFB10, NDUFB3, NDUFC2, NEDD8, NEK9, NEMP1, NETO2, NEU3, NFATC1, NFE2L2, NFIL3, NFKBIA, NFKBIZ, NFX1, NFYC, NIBAN1, NIBAN3, NICN1, NIPSNAP1, NISCH, NKAP, NKAPL, NKD1, NLN, NLRC5, NLRP1, NLRP6, NME8, NMI, NOA1, NOB1, NOG, NOL6, NOP10, NOS3, NPC2, NR1H2, NR3C2, NRBF2, NRCAM, NSF, NSMCE3, NSUN2, NTN5, NTSR1, NUAK1, NUCB1, NUDT16, NUFIP1, NUMA1, NUMBL, NUP107, NUP155, NUP85, NUP88, NXPH4, NYAP1, OAS2, OCM, OPLAH, OPN3, ORC1, ORMDL2, OSBPL10, OSCAR, OSER1, OSTM1, OTUD7A, P2RX4, P2RY6, P4HTM, PABPC1, PACS2, PAFAH1B2, PAK1, PAK4, PAN2, PAPLN, PARL, PARP1, PARP14, PARP9, PAXIP1, PBLD, PCBP4, PCGF5, PCID2, PCOLCE, PCSK4, PCTP, PCYOX1L, PDE3A, PDE4B, PDE4DIP, PDE7B, PDIA3, PDK4, PEBP4, PEX11G, PEX6, PFKFB3, PGBD1, PGGT1B, PGRMC1, PHC1, PHETA2, PHF10, PHF11, PHF21A, PHF23, PHF7, PHKA1, PIEZO1, PIK3C3, PIK3IP1, PILRB, PITPNM3, PIWIL4, PKIA, PKIG, PLA2G4A, PLAC8, PLAUR, PLCD4, PLCG1, PLCH1, PLD1, PLD6, PLEKHA4, PLEKHA7, PLEKHB2, PLEKHG2, PLEKHG5, PLIN4, PLK2, PLP2, PLPBP, PLPP5, PLSCR4, PLXDC2, PLXNA1, PLXNA3, PMPCA, PNOC, POLB, POLD1, POLR1B, POLRMT, POM121, POMT1, POP1, POU2AF1, PPEF1, PPHLN1, PPIL2, PPP1R3F, PPP1R9A, PPP2CB, PPP2R5D, PPP3R1, PPP4C, PPP4R1, PPP5C, PPRC1, PPT2, PRCP, PRDM1, PRDM4, PRDX3, PRKAG2, PRKAR2B, PRKCH, PRKG2, PRL, PRMT7, PROS1, PROSER2, PROSER3, PROZ, PRPSAP2, PRR12, PRR22, PRR4, PRSS53, PRXL2C, PSD, PSKH1, PSMA2, PSMA6, PSMA7, PSMB1, PSMB2, PSMD6, PSPH, PSTPIP2, PTAFR, PTBP1, PTCH2, PTP4A1, PTP4A2, PTPN3, PTPRK, PTTG1IP, PUS3, PVRIG, PXDN, PXMP4, PYGO2, PYROXD2, QKI, QRICH2, QSOX1, RAB10, RAB11FIP3, RAB1A, RAB25, RAB27A, RAB30, RAB38, RAB39B, RAB3D, RAB5A, RAB5C, RAB5IF, RAB7A, RABEP2, RABIF, RABL2B, RALB, RALGPS2, RAP1A, RARG, RASA3, RASGRP1, RASGRP2, RASSF2, RBCK1, RBM18, RBM7, RBMS2, RBP7, RC3H1, RCBTB2, REEP3, REG4, RELT, RETREG3, REV1, RFC1, RGS3, RGS9BP, RHBDF2, RHOF, RHOG, RHOH, RHPN1, RIN2, RIOK1, RIPK2, RIPK3, RNASEL, RNF114, RNF130, RNF181, RNF185, RNF207, RNF31, RNF44, ROCK2, ROR2, RP2, RPS6KA4, RPS6KC1, RRAGA, RRAGD, RRAS, RRBP1, RRS1, RSKR, RSPH3, RTN2, RTP4, RTTN, RUBCN, RUNX3, RUSF1, RUVBL1, SALL2, SAMD1, SAMD9L, SAP30, SAR1A, SASH1, SAT1, SATB1, SAV1, SBNO2, SCARB2, SCLT1, SCLY, SCML4, SCN4A, SCN4B, SCN5A, SCN9A, SCT, SDC2, SDC3, SDCBP2, SDK1, SDS, SEC24D, SEC61A1, SEL1L3, SELENOK, SELP, SEMA7A, SERF1B, SERP1, SERPING1, SESTD1, SETBP1, SETD1B, SFI1, SFXN2, SGK3, SGMS2, SGO1, SGSM1, SGSM2, SGSM3, SH3BGRL, SH3BGRL3, SH3BP4, SH3PXD2B, SHF, SHKBP1, SIGLEC9, SIK2, SIMC1, SIPA1L3, SIRPB1, SIRPD, SIT1, SLAMF1, SLAMF6, SLAMF7, SLC11A1, SLC15A3, SLC17A5, SLC17A7, SLC17A9, SLC1A3, SLC22A17, SLC22A23, SLC24A4, SLC25A13, SLC25A20, SLC25A4, SLC25A42, SLC29A2, SLC2A5, SLC2A6, SLC31A1, SLC35A5, SLC35B1, SLC35D1, SLC38A6, SLC39A11, SLC39A7, SLC40A1, SLC41A1, SLC43A2, SLC45A1, SLC52A1, SLC5A2, SLC66A3, SLC67A1, SLC6A12, SLC6A16, SLC7A6, SLC7A7, SLC9A5, SLC9A7, SLC9A9, SLCO3A1, SMAD3, SMAP2, SMCO4, SMCR8, SMNDC1, SMPD4, SMTNL1, SNAP23, SNAP29, SNED1, SNPH, SNRPN, SNX11, SNX27, SNX29, SOAT1, SOCS1, SORBS3, SORT1, SOX13, SOX30, SOX7, SOX8, SP100, SPACA9, SPATA25, SPCS3, SPHK1, SPIDR, SPIN2B, SPOPL, SPOUT1, SPPL2A, SPTAN1, SPTBN1, SPTBN5, SRD5A1, SRP54, SSR1, ST3GAL5, ST6GALNAC2, ST6GALNAC6, STAB1, STAG3, STAMBP, STAMBPL1, STARD3, STARD9, STAT1, STAT2, STK17B, STK25, STK3, STMN3, STON2, STPG1, STS, STX12, STX1A, STXBP6, SUGCT, SUMO1, SUN2, SUOX, SUPT7L, SURF6, SUSD1, SUSD4, SYBU, SYCE2, SYF2, SYNE4, SYNGR2, SYNPO, SYP, SYPL2, SYT17, SYTL1, SYTL2, SYTL5, TAF1C, TAF5L, TAF6, TAMALIN, TAP2, TAS1R3, TAS2R5, TBC1D12, TBC1D8, TBK1, TBPL1, TCAIM, TCF20, TCF3, TCF7, TCOF1, TCP11L1, TCTN2, TDP2, TEAD2, TENT5B, TESPA1, TET1, TEX10, TEX14, TEX9, TFG, TGFB3, TGFBI, THBS4, THEM4, THRA, TIGAR, TIMD4, TIMM10B, TK2, TLE2, TLR2, TMC4, TMCO4, TMED1, TMED2, TMEM106A, TMEM140, TMEM144, TMEM154, TMEM161A, TMEM167A, TMEM178B, TMEM208, TMEM219, TMEM25, TMEM260, TMEM268, TMEM50A, TMEM60, TMEM63A, TMSB10, TNFAIP1, TNFAIP3, TNFRSF10A, TNFRSF13C, TNFRSF14, TNFRSF1B, TNFRSF21, TNFRSF25, TNFSF10, TNFSF13B, TNK1, TNNC1, TNRC6C, TONSL, TOR1A, TOR1AIP1, TOR1AIP2, TP53BP1, TP53I13, TPD52L1, TPI1, TPMT, TRAF2, TRAF4, TRANK1, TRAP1, TRAPPC3, TRIM22, TRIM3, TRIM32, TRIM33, TRIM35, TRIM65, TRIM73, TRMO, TRPM4, TRPM5, TRUB2, TSC22D3, TSEN2, TSKS, TSPAN3, TSSK3, TTC1, TTC31, TTC4, TTC9, TTLL11, TTLL5, TUB, TUBA1A, TUBGCP6, TUFT1, TULP4, TXLNA, TXN, TXN2, TXNDC12, TXNL1, TYRO3, TYSND1, U2AF1, UBALD2, UBAP1L, UBASH3A, UBE2A, UBE2D1, UBE2D3, UBE2L6, UBE2O, UCKL1, ULK4, UNC119B, UNC5CL, UPP1, USP11, USP15, USP20, USP28, USP3, USP34, USP36, USP5, USP53, UTP20, VAMP1, VAMP3, VAMP8, VANGL2, VARS2, VAV2, VCAN, VNN2, VPS13D, VPS25, VPS29, VPS41, VPS9D1, VRK2, VTA1, VTI1A, WDFY1, WDR19, WDR3, WDR31, WDR4, WDR41, WDR54, WDR6, WDR62, WDR77, WDR86, WDR90, WHRN, WNT1, WNT10A, WNT16, WNT7A, WSCD2, WTAP, WWC3, XRCC3, XRCC4, XXYLT1, YME1L1, YWHAE, ZBTB20, ZBTB32, ZBTB34, ZBTB4, ZBTB40, ZBTB5, ZC3H12B, ZC3H14, ZC3H7B, ZC3H8, ZCCHC18, ZDHHC11, ZDHHC12, ZDHHC19, ZDHHC7, ZFAND6, ZFAT, ZFP37, ZFP64, ZFP90, ZHX2, ZMAT2, ZMAT5, ZMIZ2, ZMYM3, ZMYND10, ZNF142, ZNF157, ZNF185, ZNF202, ZNF236, ZNF263, ZNF3, ZNF329, ZNF331, ZNF391, ZNF414, ZNF444, ZNF445, ZNF446, ZNF467, ZNF491, ZNF500, ZNF507, ZNF516, ZNF526, ZNF540, ZNF574, ZNF575, ZNF589, ZNF598, ZNF608, ZNF623, ZNF671, ZNF683, ZNF689, ZNF697, ZNF77, ZNF771, ZNF792, ZNF831, ZNF835, ZNF860, ZNF862, ZNF875, ZNF91, ZNHIT1, ZSCAN22, ZSWIM4, ZSWIM5

Column: Table_1.XLSX-T_S3_Synergy_pairs-Unnamed_1
Genes (967): ABCB1, ABCB8, ABCC1, ABCD4, ABHD14A, ABHD16A, ABI1, ACAA1, ACD, ACOX1, ACRBP, ACSS2, ADARB1, ADAT2, ADGRF3, ADIPOR2, ADORA1, ADPRS, AFMID, AHNAK2, AIF1, AIM2, AJM1, AKR7L, AKTIP, ALDH2, ALG12, ALG9, ALOX15, ALOXE3, AMACR, ANG, ANGEL1, ANKRD16, ANKRD22, ANKRD23, ANO10, ANXA2, AP5B1, APC2, APOBEC3G, APOL1, ARHGAP32, ARHGAP9, ARHGEF4, ARL15, ARL8B, ARMC5, ARPC4, ARPC5, ARRDC3, ASCL5, ASIC3, ASPH, ASPRV1, ATG9B, ATIC, ATM, ATOSB, ATP10A, ATP1B2, ATP5PD, ATP5PF, ATP6AP1, ATP6V0A1, ATP6V1A, ATP6V1C1, ATP6V1G2, ATXN1L, ATXN2, ATXN7L2, ATXN7L3B, AVPR2, B2M, B3GALT4, BAHD1, BBS9, BCAR3, BCAT1, BCL11B, BCL9L, BDH1, BEND3, BEND4, BEND5, BHLHE40, BIN1, BLOC1S2, BMP2, BMP2K, BMPR2, BRF1, BSDC1, BTLA, BTN3A3, BTNL9, C10orf143, C11orf96, C15orf62, C17orf67, C19orf38, C1QA, C1QB, C1QC, C20orf202, C21orf140, C22orf39, C3orf18, C6orf47, CA4, CACNA1D, CACNA1E, CACNA1H, CACNA2D4, CACUL1, CAPN10, CAPN14, CAPN15, CAPNS2, CAPS, CARD11, CARD16, CARD19, CASP1, CBX2, CCDC13, CCDC149, CCDC191, CCDC3, CCDC71L, CCDC85C, CCL28, CCNI2, CCNY, CCPG1, CD163, CD177, CD1D, CD247, CD248, CD300E, CD55, CDA, CDC73, CDIN1, CDKN1A, CDKN2D, CDR2, CDS2, CENPP, CEP95, CERS6, CFAP58, CFLAR, CHD3, CHGB, CHMP1A, CHMP1B, CHP1, CHRNE, CINP, CLDN23, CLDN4, CLEC17A, CLEC4G, CLIC1, CLP1, CMTM3, CNDP2, CNNM3, CNTNAP2, COA8, COBLL1, COL8A2, COMMD4, COMMD5, COPS7A, COX19, COX6B1, CPNE4, CR1, CRACDL, CRHR1, CRTC3, CSAD, CSNK1E, CTIF, CTSO, CUL7, CUL9, CXCR1, CYBA, CYTH4, DAPP1, DBH, DBNDD1, DCUN1D3, DDAH2, DDHD2, DDIAS, DDIT3, DDIT4, DDX47, DDX51, DELE1, DENND6B, DGKE, DHRS12, DHX30, DICER1, DISP1, DKK3, DNAAF5, DNAH17, DOCK1, DOCK9, DOP1B, DRC4, DTX3, DUSP3, DVL2, DYNC2I2, DZIP3, E2F5, EBF1, EBI3, ECHDC3, ECI2, ECRG4, EDEM2, EEIG1, EFHC1, EIF1B, EIF4A1, EIF4EBP3, ELAPOR2, ELOC, ELOF1, ELOVL7, ELP2, EMC2, EML6, EPB41L3, EPCIP, EPHB2, ERLN, ERO1A, ESR1, ESYT2, ETS1, ETS2, EXOC3L1, EXOSC3, FAAP100, FAHD2B, FAM111B, FAM186B, FAM209B, FAM20A, FAM216A, FAM43A, FANCD2, FAR1, FAR2, FBXO2, FBXW4, FCGR1A, FCGR2C, FCGR3A, FCRL5, FCRLA, FCSK, FGD1, FHIT, FIS1, FITM2, FLT3, FNDC3B, FOSL1, FOXD2, FOXJ1, FPGT, FPR1, FPR2, FRAT2, FUOM, FUT4, FXYD2, GABARAPL1, GABPB2, GALNT3, GAN, GARNL3, GAS6, GATD1, GBP1, GBP5, GCK, GDPD1, GGA2, GGPS1, GIT2, GK, GLB1L3, GLCE, GLS2, GM2A, GMFG, GMPS, GNAI3, GNE, GNG10, GNS, GOLGA3, GPATCH8, GPR141, GPR183, GPR75, GPSM1, GPSM3, GREB1, GRID2IP, GRIN3A, GRN, GSDMD, GSPT2, GSTO2, GTF2E2, GTPBP4, H2AJ, H2BC12, H2BC18, H3-5, H4C16, H4C8, HABP4, HAS3, HBA2, HECTD4, HFE, HHEX, HKDC1, HMCES, HNRNPA1L2, HNRNPH2, HOOK1, HS3ST1, HSD11B1L, HSD17B11, HSH2D, HSPA1A, IFFO2, IFI30, IFI44, IFI44L, IFIT1, IFITM3, IFNAR1, IFNAR2, IFNGR2, IFT46, IFT54, IGF2R, IGFLR1, IGSF23, IL11RA, IL13RA1, IL15RA, IL33R, IMPDH2, INAFM1, INCA1, INTS9, IQCC, IQGAP1, IRF2BP1, IRF7, IRF9, IRGM, ITGA7, JAK2, JTB, KALRN, KAT2A, KCNH2, KCNJ11, KCNK13, KCNMA1, KCNMB1, KCNN4, KDM4C, KDM8, KIAA0040, KIAA1191, KIAA1671, KICS2, KIR2DL3, KLHDC7B, KLHDC9, KLHL20, KLHL29, KRT80, L1CAM, L2HGDH, L3MBTL1, LACC1, LAMA2, LAMA5, LAMTOR5, LARGE1, LCP1, LDB1, LDLRAD2, LENG8, LHFPL2, LILRA6, LILRB2, LILRB3, LIN7A, LIPN, LITAF, LMLN, LONP2, LPAR6, LPCAT4, LPGAT1, LPP, LRP10, LRRC4, LRRC45, LRRC46, LRRK2, LRRN3, LSG1, LSM12, LTA4H, LTBP3, LTBP4, LZTR1, LZTS2, MACF1, MACROD2, MACROH2A1, MAFB, MAFK, MAGED1, MAGED2, MANEAL, MANF, MAP3K15, MAP3K5, MAP4K1, MAPKAPK3, MAPT, MATCAP1, MAX, MBLAC2, MCTP1, MCTS1, MCU, MDK, ME1, MED22, MEF2A, MEI1, MEN1, MEX3A, MFNG, MFSD1, MFSD2A, MIA3, MICA, MICB, MICU1, MIEF2, MIEN1, MIER1, MILR1, MMP14, MMS19, MMS22L, MOB1A, MORF4L1, MORN2, MORN4, MOSPD2, MPZL2, MREG, MRI1, MROH7, MRPL28, MRPL49, MRPS27, MRTFB, MS4A4A, MS4A4E, MTA2, MTA3, MTMR11, MXD3, MXD4, MYC, MYCBP, MYCL, MYD88, MYDGF, MYL5, MYO7B, N4BP2L1, NAA40, NAGA, NAP1L3, NAPA, NAV2, NBL1, NBN, NCAPD3, NCKIPSD, NCSTN, NDUFAF1, NELFE, NEMP2, NEURL4, NEXN, NFAM1, NFE2, NFKBIA, NHLRC4, NHSL3, NIBAN2, NINL, NIPAL3, NIPSNAP3A, NKAPL, NLRC3, NLRP7, NMNAT1, NMT2, NOL4L, NOLC1, NOTCH2, NOTCH4, NPC2, NPEPPS, NPIPB4, NPIPB5, NPIPB6, NPL, NPR2, NPTXR, NRIP2, NRIP3, NRN1, NSMAF, NSUN6, NTRK1, NUCB1, NUDCD3, NUDT11, NUMB, OGG1, OLFML2B, OS9, OSBPL10, OSBPL7, OVGP1, P2RX1, P2RY10, P4HB, PAPSS2, PARP10, PARP12, PARP14, PARP16, PARVA, PAX5, PCSK7, PCYT2, PDCD1, PDCD1LG2, PDCD7, PDK2, PDP2, PEBP1, PEX26, PFAS, PFN2, PGAM5, PGAP3, PHF1, PHF19, PHRF1, PICALM, PIGO, PIK3AP1, PIM2, PIP4P2, PISD, PJVK, PLD1, PLEKHF1, PLEKHG4, PLEKHH2, PLEKHO1, PLIN3, PLXNA3, POF1B, POGZ, POLD1, POLD3, POLM, POLR1D, POLR3B, POLR3H, POM121, PPIAL4G, PPP1R13B, PPP1R16B, PPP1R3E, PPP2CA, PPP2R2A, PPP3R1, PPT2, PRAME, PRDM11, PRDX4, PRELID1, PRPF8, PRR13, PRR22, PRRG4, PSAP, PSEN1, PSENEN, PSMA3, PSMB4, PSMB5, PSMB6, PSMB8, PSMD13, PSMG4, PSTPIP2, PTPN13, PTPN2, PTPN23, PTTG1IP, PVRIG, PWP2, PXYLP1, PYCR3, QRICH1, QTRT1, RAB20, RAB31, RAB33B, RAB5A, RAB8A, RACGAP1, RAD51D, RADX, RAP2B, RASAL3, RASGRP3, RBBP7, RBCK1, RBFOX2, RBMS1, RECK, REEP5, RENBP, REPS2, REXO4, RGP1, RGS2, RGS9BP, RHOQ, RINL, RIOX2, RNF126, RNF13, RNF144B, RNF7, RNMT, RPH3A, RTCA, RTL10, RTL5, RTN3, S100A4, S100A6, S1PR3, SACK1G, SAMSN1, SARM1, SAXO2, SCAND1, SCARB2, SCCPDH, SCIMP, SCO2, SCRT2, SDHAF3, SEC22C, SECTM1, SEL1L, SELENOS, SEMA4A, SEPHS2, SERF1B, SERINC5, SERP1, SERPINA1, SERPINB9, SESTD1, SETD7, SF3B3, SFI1, SFN, SGCE, SGK3, SGPP2, SH2D3A, SH3RF3, SHISA8, SHTN1, SIGLEC7, SIPA1L1, SIRPA, SIRT7, SLAMF8, SLC12A3, SLC18A1, SLC20A2, SLC25A12, SLC25A42, SLC25A45, SLC27A3, SLC29A2, SLC30A1, SLC31A1, SLC35D4, SLC35F2, SLC35F6, SLC37A4, SLC49A3, SLC5A6, SLC7A1, SLC7A3, SLC9A8, SLFN14, SMIM26, SMU1, SMYD3, SNCB, SNTA1, SNTB1, SNX16, SNX2, SNX3, SNX33, SNX6, SOCS1, SOCS3, SOWAHD, SP140, SPACDR, SPATA6L, SPCS2, SPCS3, SPIN2B, SPIN3, SPOUT1, SPRING1, SPRY1, SPTAN1, SPTLC2, SQOR, SRA1, SRCAP, SRGAP1, SRI, SRR, ST3GAL6, ST8SIA4, STAC2, STARD3NL, STARD5, STAT1, STK3, STRC, STX4, SUCNR1, SUDS3, SULT1B1, SUPT3H, SUPT4H1, SUV39H1, SVBP, SYNE3, SYNJ2, SYT15, TACSTD2, TANC2, TAP1, TATDN3, TBC1D4, TBCD, TBXAS1, TCF19, TCIRG1, TCN2, TCP10L, TEAD2, TESPA1, THEM6, THEMIS2, THNSL1, TIPE2, TIPRL, TJAP1, TLR7, TMBIM4, TMEM116, TMEM126B, TMEM156, TMEM167B, TMEM170B, TMEM178B, TMEM204, TMEM234, TMEM25, TMEM33, TMEM63A, TMEM87A, TMSB4X, TNFRSF21, TNFSF13B, TNIK, TNNT1, TNR, TNS3, TONSL, TOP1, TOP6BL, TOR4A, TOX, TP53I3, TRAF1, TRAF2, TRAF3IP3, TRIM22, TRIM34, TRIM45, TRIM59, TRIM6, TRIM73, TRIM9, TRIP12, TRMT10B, TRMT2B, TRMT5, TRMT9B, TSG101, TSPAN18, TSPAN6, TSPYL1, TTC27, TTC28, TTC34, TTC4, TUNAR, TXNRD3, UBAP1L, UBAP2, UBASH3A, UBC, UBE2D1, UBE2QL1, UBE2R2, UBE2W, UBFD1, UBIAD1, UBR2, UGT2B17, UNC5A, UPF3A, UPP1, UQCC1, USP21, USP54, VARS1, VASP, VPS52, VSIG10L, VWA3A, WAS, WBP1L, WDCP, WDFY1, WDR24, WDR33, WDR86, WEE1, WHR1, WSB1, WSB2, XRN1, YIPF3, YIPF4, ZBED3, ZBTB12, ZBTB3, ZC2HC1C, ZCCHC4, ZDHHC11, ZFAND6, ZFP2, ZFP28, ZIK1, ZNF117, ZNF141, ZNF165, ZNF169, ZNF230, ZNF235, ZNF277, ZNF296, ZNF30, ZNF324B, ZNF335, ZNF33B, ZNF350, ZNF382, ZNF385C, ZNF396, ZNF426, ZNF44, ZNF45, ZNF510, ZNF517, ZNF529, ZNF549, ZNF550, ZNF551, ZNF568, ZNF575, ZNF585B, ZNF607, ZNF662, ZNF664, ZNF667, ZNF69, ZNF699, ZNF71, ZNF711, ZNF749, ZNF782, ZNF786, ZNF821, ZNF829, ZNF836, ZNF850, ZNF860, ZSCAN18, ZSCAN21, ZSCAN25, ZXDB

Column: Table_1.XLSX-T_S5_-_Joint_path_FCs-Table_S5_Progression-associated_fold_changes_of_each_significant_transcript_and_metabolite_mapped_to_the_KEGG_pathways_listed_in_Table_3
Genes (61): ACP2, AP1S2, AP3B1, AP3M2, AP3S1, ARSB, ASAH1, ATP6AP1, ATP6V0A1, ATP6V0B, CD164, CD63, CD68, CLTA, CLTB, CLTC, CLTCL1, CTSA, CTSB, CTSC, CTSD, CTSF, CTSH, CTSL, CTSO, CTSS, CTSZ, DNASE2, GAA, GALC, GALNS, GBA1, GGA2, GLA, GLB1, GM2A, GNS, GUSB, HEXB, IGF2R, LAMP2, LAMP3, LAPTM4A, LAPTM5, LGMN, LIPA, MANBA, NAGA, NEU1, NPC2, PPT1, PPT2, PSAP, SCARB2, SGSH, SLC11A1, SLC17A5, SORT1, SUMF1, TCIRG1, TPP1

Column: Table_1.XLSX-T_S5_-_Joint_path_FCs-Unnamed_4
Genes (24): ATP1A1, ATP1A3, ATP1B2, ATP1B3, COL18A1, COL4A1, COL4A4, COL5A3, COL6A1, COL6A3, CPA3, CTRL, DPP4, FXYD2, KCNE3, KCNK5, KCNN4, MME, PRCP, SLC16A10, SLC7A7, SLC7A8, SLC8A1, SLC9A3

Column: Table_1.XLSX-T_S5_-_Joint_path_FCs-Unnamed_8
Genes (18): AARS1, AARS2, CARS1, CARS2, EARS2, HARS1, IARS1, KARS1, LARS1, LARS2, MARS2, NARS2, PARS2, TARS2, TARS3, VARS1, VARS2, WARS1

Column: Table_1.XLSX-T_S5_-_Joint_path_FCs-Unnamed_12
Genes (20): ACER1, ACER2, ACER3, ASAH1, CERK, DEGS1, DEGS2, GALC, GBA1, GLA, GLB1, NEU1, NEU3, SGMS2, SGPP2, SMPD4, SPHK1, SPTLC2, SPTLC3, UGT8

Column: Table_1.XLSX-T_S5_-_Joint_path_FCs-Unnamed_16
Genes (19): GGT7, GPX2, GSR, GSTA4, GSTK1, GSTO1, GSTO2, GSTP1, IDH1, LAP3, MGST1, MGST2, MGST3, OPLAH, PGD, RRM1, RRM2B, SMS, TXNDC12
